Paper: PMC3462298
Gene lists read by software from the paper's tables and supplementary files (Rummagene). Names were converted to human gene symbols, whatever the organism studied; row order is not kept.

Column: v1.xml-Table_2-Position_EF1
Genes (6): S100A5, S100A1, S100A3, S100B, S100A2, S100A4
